Gene lists read by software from the paper's tables and supplementary files (Rummagene). Names were converted to human gene symbols, whatever the organism studied; row order is not kept.

Genes (43): HES5, ZCCHC4, SLC13A2, PDIA2, SLC6A4, ELAVL4, DSE, TGIF1, KCNV1, PPP2R2C, WLS, IPMK, ADRA2A, GATA2, SLC35C1, HEY2, SACK1F, SALL4, TNFSF10, BMF, NELFA, TRARG1, SLC25A15, ADORA2A, RBBP8NL, SLC35F3, SLC25A10, SLC4A7, MUC13, LMTK1, NBEAL1, FAM171B, CENPI, SLC46A1, TCERG1L, GRHL2, FHDC1, ID2, SPOCK1, SOX7, NEFL, GMNN, HAS2
Column: 40168_2023_1707_MOESM17_ESM.xlsx-Sheet_1-Unnamed_1
Caption: and transcriptome were integrated by constructing the O2PLS model with tenfold cross-validation (R2X = 0.80**6**)  Additional file 17: Table S6. Spearman’s correlation analysis between differential metabolites and gene sets

Genes (47): SLC7A5, FOXL2, GNG4, MCOLN2, PHLDA2, DMP1, ETV4, DUSP16, CNKSR3, CARHSP1, CD55, TNFSF15, GAL3ST2, PCYOX1L, EAF2, C2CD4A, MEF2D, TOP1, PLK2, PHLDA1, CALB1, CEBPB, TCIM, TPM4, TSKU, IL12B, RHOU, MAFF, POMC, TRIM35, TNS4, HTR2B, AREG, ANGPTL3, PRKCQ, PKHD1, ARTN, FOS, TRIB1, GFPT2, KLF4, SPRY1, SGK3, HOPX, SRM, VLDLR, LYZ
Column: 40168_2023_1707_MOESM17_ESM.xlsx-Sheet_1-Unnamed_6

Genes (804): LYZ, TMEM278, HOMER1, IGFBP1, MCF2, LINGO3, ITPR2, GNLY, MELTF, ACACB, VAMP2, SLC24A4, WSCD2, DIO2, IL22RA2, WNT7A, TMCC3, ANGPT4, OLFML1, CDC7, TNFRSF6B, MEF2D, FAM163A, SLC30A1, SLC25A30, PIK3R5, ELAVL4, NT5DC3, BMF, FGF1, DSCC1, BDNF, CYBRD1, HEBP2, SLC25A25, GEM, IL12B, CACNA1E, HCN4, TRAIP, SFRP5, SOX13, PHLDA2, PRELID3A, USH1G, PTN, PTGES, GCGR, EAF2, SLC6A17, PIGR, SLC6A4, GALC, TLX2, CD8A, KLF6, HPX, HTR2B, FBLN7, CCL4, SYT15, MLXIPL, MAP3K15, SPTLC3, ABCC8, DNER, SPDEF, KCNE4, CARHSP1, MLPH, UCHL1, TMPRSS7, GRP, MGAT4D, TRARG1, CPN2, CDCA3, FMN2, LURAP1, CSMD3, PPP2R2C, CTRL, CSRP2, PRMT1, CD8B2, CYYR1, ENPEP, CALB1, DUSP6, SGK3, NES, ANKDD1B, OR52B2, PIK3CD, TLR5, FOXL1, KRT24, DDX11, NRIP2, MSX2, RHOU, FOXI3, TPM4, SLCO4C1, KCNJ8, IPMK, SLC43A3, LMTK1, HOPX, HECW2, BARX2, PLS1, PRKG1, SLC26A9, REC114, SYT14, B3GALT2, ARTN, P2RY1, KCNA10, TENT5D, NRG2, PDE3B, TBX22, RASL10A, FCER1G, GDF15, ATP2A3, FAM89A, OXTR, UGT1A1, ABCC4, GRID1, TCAP, DAPP1, SGPP2, ADPRHL1, SOX6, FADS6, CHST12, PRKCQ, TNNT3, SERPINB12, NTRK2, PPP1R1C, EMB, MYMX, GADD45B, SLC46A3, CAMK1D, HAAO, F13A1, CNGB1, AOAH, TCF24, SNTB1, SHISAL2A, GRM8, PLEKHS1, DIS3L, SLBP, PER2, PKHD1, KCNS2, TBXT, ADORA2A, SLC7A5, RPIA, RNF128, SLC25A10, RBBP8NL, KCNQ3, ZSWIM3, CCKBR, CDC20B, DAB1, NEFL, EFHD1, DNTT, VLDLR, TGM4, BCAS1, ARX, MARCKSL1, CDHR3, ONECUT3, REN, GFRA3, IPCEF1, NHLRC4, LGR6, ELL, GLI2, FLVCR2, ANGPTL3, C1QTNF3, FGF14, BGN, NSG2, NANOS1, BATF3, SGCA, MMP11, ATP6V0A4, MAFF, MED13L, PRKG2, NCAPG, MXRA5, SYT17, PDIA2, DUSP1, SSX2IP, LRFN2, GNG4, PDE10A, HLCS, HOXB3, PHGDH, MCMDC2, SLC26A4, DUSP8, CLEC19A, ADAMTSL1, UBE2R2, NKAIN3, OSBPL3, GMNN, FTCD, SLC34A2, RASD1, PLA2G3, FABP3, DCLK3, IGF2, PHLDA1, NSD2, KCTD19, TRIM2, DACT2, POFUT3, COL25A1, TARP, CYP2W1, MAST4, ASIC2, GDF11, GPRC6A, HEY1, SRM, ZFPM1, HLF, GJC3, CRYBA2, RND3, B4GALT6, MTCL1, PLPPR4, TSPAN2, TCIM, TYRP1, YPEL4, CBY2, ITGA4, SHISA2, SPOCK1, DNASE1L3, SOX17, SLC17A9, VSIG1, WSCD1, GATA2, SLC16A8, SLA2, DBX2, CSPG5, ADGRG4, DDR2, ABCB5, HEMK1, SPRY4, TMPRSS9, GPRC5A, PCYOX1L, PLA2G4F, FAM180B, MMP13, NBEAL1, GALNTL6, MYL4, ETNK1, PKIA, FHL5, P4HA3, RAB32, SHISA8, RIPPLY2, SSR1, HNF4A, CA9, TBPL2, EPHX1, ZCCHC4, HES5, GREM1, GABRG1, MID1, LDB3, BPIFB3, HOXC9, ARMH4, HECW1, ARHGAP36, LBX2, SLC22A4, SLC2A12, G6PC1, LRRC56, HPGDS, NIPAL1, CLDN16, SLC13A2, MIDN, MCHR2, GC, SPOCK3, AREG, PPDPFL, SLC4A7, CRACD, MANSC1, HS3ST5, AMY2A, TNNI2, C1S, GJC2, SCNN1A, TMEM98, BTC, SLC15A5, PRDM6, KLF4, E2F7, RBP4, ESYT3, ETV4, CREM, SERPINB5, TES, PTPRR, SLURP1, BMPR1B, DBNDD2, SHMT1, TMEM196, NABP1, SLC2A14, PARM1, PITPNM3, PAMR1, FSHR, VRTN, RGS18, SELE, ZDHHC7, AXL, UNC13C, ERBB3, CEBPB, MAP1LC3C, HAS2, IL1RAPL2, LAMC3, HSPA2, EGFLAM, FOS, EMP1, GRIN2A, FRMD4A, SGO1, AKR1D1, CLDN5, HMGCS2, CA7, SLC5A1, RAB39A, RHOBTB3, LPAR1, TWIST1, CELF5, NETO2, WNT6, CILP, CD24, WNT7B, RGS20, SHC4, NAT8, C2CD4A, COL4A4, YJEFN3, PTX3, PDE6G, SLC7A11, SAMD11, DUSP16, BICD2, TC2N, RAB31, PLK2, POMC, MMD, SPINK7, GPC4, ORM1, TNFSF10, YPEL1, FGL2, NKX6-3, COLGALT1, SPRY1, EGR3, EREG, PSAT1, SPSB4, MCOLN2, WLS, KL, TM4SF19, FHDC1, SMOX, CNKSR3, CA2, TOPAZ1, ANGPT1, TPTE, LIMCH1, RGCC, NXPH2, IGFN1, GABRB2, TRIB2, SKI, CCNB1, SLC7A10, FGF19, HABP2, HEY2, INSYN1, NDC80, TRIM35, CLDN8, ARHGAP25, PLK1, C8B, TCERG1L, RGS6, ANKRD9, VAMP1, CCN1, FGB, EPHA3, PCDH17, IL23R, RFLNA, KCNJ2, TMC3, ISM2, AKAP12, PERM1, INSYN2A, PITX2, SLC13A5, UTS2R, DLX1, AKR1B10, ZDHHC23, SIK2, NWD2, TFCP2L1, HSPB9, CACHD1, RFESD, ST8SIA1, HOXD12, CYP7A1, ATRNL1, EGFL6, EPHA2, SNX16, ADAMTS19, FRMD4B, TLL2, LYPD2, GAL3ST1, MEGF9, EVPL, AGBL3, KCNN2, CSGALNACT2, MTFR2, LAMB3, UPK3B, AMOTL2, SH3BGR, INA, SLC5A9, UTS2B, INHBB, MEGF10, UGP2, C2CD4C, SGK1, GATA3, LAMP3, STC2, CASQ2, RAPGEF4, SACK1F, CBLN2, IRX3, LHX8, SAMD7, FAM167B, HTRA1, BPIFB6, ZEB2, UCN3, RIMBP3C, PRPS2, BDKRB1, CDK5R1, NPY5R, CH25H, SAPCD2, DMP1, TRIB1, AMER2, NINJ2, RXFP3, NFKBIZ, SLC6A11, GPR85, CENPI, CNTN4, CALCA, NPY, ADAMDEC1, LRIT1, GADL1, ADRA2A, CD86, DSC1, PLCH1, NMRAL1, SLC35C1, PRR35, NR4A3, SLC4A2, VANGL2, LZTS1, SLC25A15, PAG1, SLC10A4, CYGB, TMEM170B, CEMIP, KCNK5, CTNNA3, TNFAIP6, MGAT4C, PRR15, PACSIN1, SYT10, B3GNT7, RAD54L, SALL4, KCNMA1, OTOP2, LMO3, SEBOX, SLC46A1, TOP1, GABRA4, NOCT, ST8SIA5, PENK, EDN2, NEK2, RTN4RL2, KIT, LRRC32, KCTD16, TMEM150B, TMEM74B, ANGPTL2, NELFA, PKD2, CDX1, SLCO1B1, TIMELESS, MIS12, SLC41A3, SERPINB2, TSPAN9, EYA2, ETV5, ID2, DUSP4, RASSF10, SLC6A15, CD36, LRRC75B, TEN1, DLX2, CYP2U1, FOLR3, HSPB2, TGIF1, KIAA0319, MOG, HEYL, STAT1, SLC20A1, TRIM71, SNAP91, CA10, ACP3, MSS51, CDHR1, SLC35F3, METRNL, PRF1, FAM107A, KLHDC7A, RPL3L, ETV1, TSKU, DBF4B, OMG, BEST4, FILIP1L, TPPP, SH3RF2, SIK1, MYOM2, LRRN1, NLGN3, ANKRD33B, THSD7B, SDCBP2, GASK1B, CXCR4, RXFP1, ZDHHC21, C17orf58, CCNB3, KCNN1, CRMP1, TMEM9, BPIFB2, KLB, ISYNA1, FOXL2, EPHA8, CD83, GDF10, PLK3, TMEM184A, GRHL2, TMEM240, CNN2, GRIK1, DPYS, UPK1B, PBK, BACH2, ADORA2B, PDE9A, TESC, ABCC9, OTOP3, FUT4, CD55, REG4, MECOM, CHST1, SCHIP1, EOMES, ACSM5, SETBP1, FREM1, PDE8A, FLT3, HMCN1, ST7, HTR1F, MKI67, COLEC12, SMIM5, SOSTDC1, BUB1B, ESR1, SOX7, KIRREL3, MOBP, COTL1, GRXCR1, P2RX2, PRSS12, CALB2, C1orf226, OTOG, ANXA10, KRT14, SHISA9, CAPN9, CDC20, DRD4, SNX8, FGFR3, CLDN10, RNF186, DSE, FAM171B, GHSR, TP53TG5, CNTN5, TNS4, KCNV1, RUBCNL, GCM1, P2RY8, FGF13, IBSP, IHH, ENDOU, SYN3, SUOX, MDK, MMP10, LHCGR, GFPT2, GJB2, WNT11, MUC13, VGLL3, SUCNR1, FOXF1, EGR1, NR4A1, RHOF, SGCG, ERI2, MMP7, PLEKHN1, NTN3, C1QTNF7, APOLD1, P2RY4, GAL3ST2, PCBP4, CTPS2, OGN, GDF2, PPP1R17, ATF3, OPRK1, GUCY2D, POSTN, MC5R, RAB33A, FOXS1, NR4A2, NEU4, COQ10B, PDE4C, CCN5, TNFSF15, SLC12A2, STK32A, OVOL3, PCP4, TMEM151B, FDX2, NR1D1, CRISP2, ASPNAT, FIBIN, ERMN, TLE1, XAF1, EPS8, NOS1, SPP1, OPRM1, LARGE1, SLC35F4, ZPLD1, KLF2, MKRN3, CCR8, NEIL3, KBTBD11
Column: 40168_2023_1707_MOESM15_ESM.csv--Gene_name
Caption: change|> 1 and P adjust < 0.05, Supplementary Figure S3a, b, and Supplementary Table S**4**  Additional file 15: Table S4. Genes differentially expressed in the transcriptome of young and aged hens

Genes (148): GJB5, GADD45G, KLF4, ACER1, GFPT2, LAMB3, SGK3, FAM3D, PLAU, INSYN1, SERPINB5, PKD2, GADL1, DUSP1, AGR2, PPP1R1C, GAL3ST2, FTCD, MEGF10, ATP8B3, EPHA2, SERPINB12, ANGPT1, PLK2, ANGPT4, MCMDC2, ETV4, MSS51, KCNQ3, CA2, EGFLAM, HCN4, LAMC3, HSPB9, RAP1GAP, PKHD1, JUN, WNT6, CD44, NABP1, NRTN, SEPTIN3, SLC5A9, ACSBG2, TCF24, ATF3, TSKU, CD55, ITGA4, CBY2, BTBD17, SLC7A5, CDCP2, PLS1, PHLDA2, FOS, ADGRD2, ESYT3, GDF11, COL7A1, KERA, TM4SF19, FLVCR2, DRC11, AREG, SYT8, MYOM2, IBSP, DPEP1, UNC13C, NR4A1, ETV5, TBXAS1, NEU4, DMP1, CDHR1, LRATD1, TRIM71, PLK3, HTR2B, FGL2, COL18A1, NR4A3, MCOLN2, GJC3, AKR1B10, OTOP2, UPK3B, CNTN4, TC2N, DAPK2, SLC7A11, DBNDD2, TENT5D, C2CD4A, PPP1R17, TSPAN9, SPRY4, KCNJ2, HK2, DOCK3, ADORA2B, FGF1, HAAO, MAFF, STC2, ARHGAP36, DUSP8, TMEM98, VNN2, EEPD1, KCNJ8, F12, CLTRN, DRD4, EREG, DIO2, PTK6, TCAP, POMC, VAMP2, LCAT, BARX2, P4HA3, PAMR1, CRYBB1, RHOU, TWIST1, OTOP3, ARTN, KCNS2, REN, TCIM, TP53TG5, PDE4C, OR52B2, PTGES, CAPN8, ADAMDEC1, USH1G, ABCC9, TRIM35, BPIFB6, UCN3, SRM, PDE10A, TFF3, WNT11
Column: 40168_2023_1707_MOESM18_ESM.xlsx-Sheet_1-Gene_name
Caption: the neomycin group were clearly separated from those from the control group. In total, 42**7**  Additional file 18: Table S7. Differentially expressed genes in the transcriptome in the dietary antibiotic supplementation experiment

Genes (155): KCNH5, ADM2, FIBIN, IGFN1, SLC35F4, TMEM9, LOC102724197, OPRM1, UCHL1, SNX16, SPOCK3, IHH, ELAVL4, CCR7, COL25A1, RNF186, NPY, FGF14, CDC20B, CHST1, GPRC6A, TRARG1, SLCO5A1, GJB1, TCERG1L, SUOX, SLC20A1, PLA2G3, ADORA2A, PSAT1, ARX, ENPEP, IL1RAPL2, MTCL1, MCF2, FNDC10, NANOS1, SPSB4, LGR6, STAB2, NELFA, LRRC75B, PPP2R2C, CTPS2, RGS20, TMEM52, EDN2, SOX13, ISM2, SLC15A5, ATP6V0A4, CD24, SLBP, NXPH2, THSD7B, FGF19, LY86, CWH43, SNAP91, TMEM150B, GABRG1, TBX22, FAM171B, NLGN3, SOX7, TESC, GCNT4, GABRD, ADRA2A, YPEL1, P2RX2, RAB32, VANGL2, NSMF, KCNN1, RHOF, AKR1D1, SLCO4C1, EMB, PER3, SLC34A2, HES5, PHGDH, MARCKSL1, TNFSF10, TMPRSS7, NWD2, TRAIP, CXCR4, DSE, ST8SIA1, PI4K2B, LAMP3, SOX17, PDIA2, RGCC, SALL4, NT5DC4, MCHR2, RANBP3L, TMEM170B, SDCBP2, RBP7, CHRD, SLC2A14, CSRP2, PDPN, PER2, LRRN1, ATRNL1, SLC10A4, PLCH1, BCAS1, CA9, DLX1, SPTSSB, SLC4A7, PLA2G4F, KCNH1, HTR1F, MIOX, COTL1, RNF128, CSPG5, SLC12A2, NDC80, AXL, AGBL3, VAMP1, SLCO1B1, LRRC3C, NKAIN3, ACP3, HPX, RPIA, MOBP, SEPSECS, KL, KCTD16, COL19A1, GRIN2A, ECEL1, GMNN, NPW, CSGALNACT2, SLA2, CHST12, BCAT1, BMPR1B, ERBB4, TEN1, RXFP3, GRM8, FOXI3, HAS2
Column: 40168_2023_1707_MOESM18_ESM.xlsx-Sheet_1-Gene_name_1

Genes (12): ESR1, WNT11, NCAPG, STAT1, HES5, CCNB1, BDNF, FGFR3, ANGPT1, FGF1, FOS, SGK3
Column: 40168_2023_1707_MOESM13_ESM.xlsx-Sheet1-Primers_used_for_the_qPCR_analyses
Caption: conduct RT-PCR. Relative mRNA expression levels were normalized to those of β-actin using the **2**  Additional file 13: Table S2. Primer sequences of target and reference genes used for RT-PCR in this study

Paper: PMC10638742
